Paper: PMC11217025
Gene lists read by software from the paper's tables and supplementary files (Rummagene). Names were converted to human gene symbols, whatever the organism studied; row order is not kept.

Column: mmc1.docx-2-Analyte
Genes (5): IL5, IL6, IL4, IL10, IL13
